Paper: PMC11357996
Source: Rummagene, which extracts columns of genes from supplementary tables. Genes are given as human symbols even where the study used another organism, and not in the table's order.

Column: 44161_2023_322_MOESM3_ESM.xlsx-Fig_4d-Unnamed_1; 44161_2023_322_MOESM4_ESM.xlsx-Fig_6g-Unnamed_1
Genes (6): GATA3, IFNG, IL17A, IL4, RORC, TNF
